Paper: PMC9905240
Gene lists read by software from the paper's tables and supplementary files (Rummagene). Names were converted to human gene symbols, whatever the organism studied; row order is not kept.

Column: DataSheet1.docx-1-Sample_1; DataSheet1.docx-2-Sample_1
Caption: Click here for additional data file
Genes (10): ACKR2, C2, C3, C4A, C5, C6, DIO2, DIO3, MAB21L3, PLEKHM1
